Paper: PMC12771924
Source: Rummagene, which extracts columns of genes from supplementary tables. Genes are given as human symbols even where the study used another organism, and not in the table's order.

Column: 12864_2025_12305_MOESM1_ESM.xlsx-Table_S3-Unnamed_1
Genes (86): AIMP1 RPL8 EIF2S1 YWHAE SLMAP DENR NPEPPS POLR2A SEC11C RPL12 CDC123 RNF10 DLST TRIP11 COXFA4 PDCD6IP CCAR2 GHITM HSP90AB1 MACF1 COX7A2 ATP5F1D BIRC2 PSMB1 STT3A CHERP LYSET HIGD2A TSC22D3 VCP TCP1 HNRNPA2B1 DDX21 ATP5F1C MGST3 ATP5PB YBX1 SOD1 RTRAF CAPZB RPL6 LANCL1 PARP3 RPS5 THRAP3 CREB3 PHB2 MTHFS XBP1 MAPK1IP1L ABCE1 SLTM ANP32E PHB1 AKAP8L CAPRIN1 BCCIP UTP18 RPLP1 MACROH2A2 EIF3A PPDPF SAP18 SGTA CCT7 SUMO2 REXO2 GNB1 IPO5 EEF1B2 PSMC4 NOP16 RARS1 PSMA5 SAR1A SUGP2 MAN2B1 COPG2 COX6C COX7A2L FUS PSMA6 POLR2B SCP2 SSRP1 FXR2

Column: 12864_2025_12305_MOESM1_ESM.xlsx-Table_S6-Unnamed_4
Genes (17): DMRT1 SKOR1 SIRPA CAMK2A GKN1 PINLYP ONECUT1 SERPINA1 MAP1LC3C TBX20 BPIFB3 AMELX LRP2 FABP2 ZP4 INS PTH

Column: 12864_2025_12305_MOESM1_ESM.xlsx-Table_S8-Unnamed_2
Genes (131): SERPINB6 UBE2QL1 EPB42 CENPW KRT24 ANKRD1 CYP2C18 TRIM29 GABRG2 RNASEH1 CELA3B BRSK1 ITIH2 AQP2 KCNT1 MFSD2B ZIC1 TGM3 CACNA1E VNN1 KIF5A TMEM139 KL VAMP1 RBFOX3 L1CAM PRMT2IP EFCAB14 STXBP5L RPL3L SLC1A3 FAM131B KCNC2 TBX20 F7 RTN1 DYNC1I1 TDO2 PPFIA3 LRRC7 ADAM11 PRKCG FABP1 PGLYRP2 SYNGAP1 RHEBL1 ATP2B3 FTL IGLON5 ASTN1 KPNA7 FCGBP PYGM NRXN3 APBA2 DTL TNNT1 MYH3 MPZ GATA1 SPDYC TTN MAP2 LYG2 SHISA7 SERPINC1 BIRC5 MTCL3 PAX8 MYF6 CALY NXPH1 VAT1L LIN7B AQP8 SEZ6L ACTBL2 SERPINA1 FGB DMBT1 ATP1B4 SERPINB5 B3GALT5 HSPB9 ACTL6B NTRK2 ENDOU PLA2G2E GDF10 CSNK2B FSD2 ATP13A4 PLIN2 HNF4G NKX2-5 CCNB2 ANO7 NRXN2 TNNI2 MYOD1 SNCA EEF1A1 BSN CCNB1 UNC80 BRINP3 PGC NLGN2 CNTN1 TRAF3 PPP1R3A TUBB1 KCNE2 LRRC24 ACTA2 MYL1 SCN2A VGF SLITRK4 SLC12A5 PCLO SLC12A3 ACTL7A DAZL LRRC10 SYT3 STXBP1 PRSS2 NELL2 ENO3 SLC4A1
